Gene lists read by software from the paper's tables and supplementary files (Rummagene). Names were converted to human gene symbols, whatever the organism studied; row order is not kept.

Genes (23): CD14 CD19 CD2 CD209 CD24 CD4 CD40 CD44 CD63 CD69 CD81 CD86 CD8A CD9 F3 GP9 ITGA5 ITGB1 MCAM NCAM1 PECAM1 PTPRC ROR1
Column: 12929_2022_Article_832.nxml--Marker
Caption: As COVID-19 sera was reported to induce NET formation [**2**]  Change of surface markers in COVID19-EVsCD42aCD41bCD29CD40CD31CD45CD69CD62pHLA-ABCCD9CD49eCD63CD81CD3CD14HLA-DRDPDQCD56CD11cCD4CD1cCD2CD8CD326CD105SSEA-4CD20CD142CD86CD24CD25MCSPCD146CD44CD133/1ROR1CD19CD209

Paper: PMC9277873
